Gene lists read by software from the paper's tables and supplementary files (Rummagene). Names were converted to human gene symbols, whatever the organism studied; row order is not kept.

Genes (8): EEF2 HMGN5 MTA1 PTEN TFAP2C TPM1 UVRAG ZEB1
Column: cells-12-01315.nxml--Target_Gene
Caption: All the relevant information about miR-183 is summarized (**Table 1**)  Functions of miR-183 in cancersFoxf2TFAP2C×PTENZEB1MTA1UVRAGTPM1HMGN5EEF2

Paper: PMC10177187
